Paper: PMC9341504 (part 2 of 4)
Gene lists read by software from the paper's tables and supplementary files (Rummagene). Names were converted to human gene symbols, whatever the organism studied; row order is not kept.

Column: supp_gr.276192.121_Supplemental_Table_S1.xlsx.xlsx-Sheet1-Unnamed_24
Caption: Supplemental Material
Genes (2254): ZGRF1, CCND1, ASPH, COBLL1, CLCN7, SLC33A1, TRIP12, UBAP2L, FIP1L1, SMCHD1, PRRC2C, KIAA1217, DDX11, PHF12, RHBDD1, PTPN13, AVL9, PPARGC1B, DCUN1D5, AUH, ICE1, DNM3, ABCC5, PFAS, FAM234B, COP1, CRAMP1, ENOX2, EPB41L5, ZC3H14, CD63, PPM1L, PLEKHO1, TAF1, BMP2K, ATG7, VPS13B, MALT1, TAOK1, IDH2, ABCA5, STK24, HNRNPC, DDX52, AP3S1, MAN1A2, COA1, EIF4E, NHS, REV1, PSMD12, RARG, PPP1R18, MYO9B, TMBIM4, TASOR, TMPO, FAT1, CLIC4, PPP3CB, KHDC1, ZSCAN26, SMG5, PEX3, PAK4, SLC20A2, SCCPDH, ZBED11, SUN1, PIK3C2A, KMT2C, SMG6, TMED10, ACAP2, IMMT, SH2D4A, SEC24A, TPT1, INPP5F, MYH14, SCFD2, ATP8A1, FAM241A, SMARCD1, PDE9A, MALL, CEP120, NIPAL1, CCDC186, EYA4, PYROXD1, UBQLN1, LARP1, JOSD1, SLC44A3, SYK, HTATIP2, RPL32, OSBPL10, NFE2L2, FKBP15, SNX5, ROCK2, NUP210, RABL2B, POLE, CDCA7L, CCDC83, NAA35, CDC34, CCDC50, BAG4, WARS2, AKAP13, CNOT12, TNRC6A, CRY1, DCUN1D3, RNGTT, ZNF254, MLLT1, UTP20, CENPO, PTEN, RRM2, IFT80, MORC2, INTS4, COL5A1, PCBD2, PTPN12, PRKCE, FAM91A1, WASHC1, UVRAG, LRIG2, WNK2, KLHL36, VAV3, ZBTB38, SLC35A3, FBXO42, SOCS5, DCUN1D1, MAPK1IP1L, NUP88, LUZP1, NFYA, GCN1, LDLRAD3, WWC1, ARPP19, NTN1, LYPLA1, MPDZ, TSPAN1, SND1, EIF4G3, GPR155, ASPM, NCKAP5, MTA1, JPH1, MPHOSPH6, PDE5A, KCTD15, CAST, HCFC2, NUSAP1, MAPKAP1, STK10, SYT17, INPP4B, NFIC, NDUFS8, SNRPD3, MCM9, HECA, GNL3L, CBFB, DNASE1L1, PUS7L, NOTCH3, KAT6B, STAG1, VPS41, FAM120A, SMARCA4, CEP76, EFCAB12, LRSAM1, DHX57, SLC9A2, NUDC, FBXL17, RAB8B, CHTOP, XXYLT1, PXYLP1, SENP2, LAMTOR4, RAB11FIP3, IGHMBP2, PRR14L, GPR160, ATF7, FECH, SEC22C, VPS54, DCP1A, ATP2A3, PECR, SRSF10, BNIP3L, LRCH1, USP49, USP8, SETX, TNPO1, ASH1L, TACC3, MTFMT, KLHL12, ATG4B, MECR, SLTM, TPM3, PRKDC, SF1, TANC1, TERF1, CCDC97, CSNK2A2, RPTOR, ZNF226, ZFP41, MTUS1, ZNF622, EIF4E2, TBL1XR1, NCOA1, BTC, GTF2B, KATNIP, ITGB4, PANX1, DZIP3, RC3H2, PTPRG, PTPN11, MTA3, PDCD4, CASP2, HOOK3, ZDHHC7, TBK1, EHBP1L1, RET, KIAA0586, TSG101, ATG10, STRN, HDGFL2, KRT19, MTFR2, GGNBP2, DDX50, EEIG2, RABEP1, PRKAG1, TUBB, SKIL, ENAH, MRPL1, RAB9A, EVI5, CASK, RMND1, METAP2, SHROOM3, ESCO1, CAMK1D, PROSER2, UPF3B, TMEM117, CDS1, LMBRD1, ATG2B, ANXA2, TWSG1, CDC73, EPAS1, TMPRSS2, SLC38A1, SCAF11, EXOSC10, OSGEPL1, SETBP1, CHST12, ZMYM5, MINK1, PLD1, MAP2K5, LRRC61, LRP12, PUS10, SPTLC1, KDM3A, EEA1, ZNF616, SMAP2, LHFPL6, DDX10, PKIB, MAP3K13, GRIP1, DENND4A, RCOR3, CADPS2, DESI1, SLC19A2, NRF1, ZNF646, OBI1, ITGB6, TMC7, LYPD6B, KIDINS220, CTNNAL1, TMC4, VEGFB, ERGIC2, BSDC1, TM9SF3, MYO5B, ZNF641, NEDD4L, SKA3, TRAF3, COBL, SCOC, XPO4, SEC24D, SIN3A, POLR3B, MSH3, SCML2, ZFTRAF1, ENTPD5, NAA16, BABAM2, TARP, PLK2, GTPBP10, MFAP3L, GALNS, WWP1, SLC4A7, ERCC6L2, RMDN1, HS6ST3, PHIP, LCA5, USP48, SPAG9, SEC22A, SPATS2L, IARS2, ANKRD17, NMT1, AHR, BRCA2, SGPP1, PARP6, WRNIP1, FAF1, TRNT1, PRDM2, SLC30A7, ZZEF1, USO1, MTF1, AGAP3, FANCD2, NOC2L, GBF1, CAB39, MICU1, DNAJC24, CCDC125, EXOC6, ZNF736, ALDH18A1, SIAH1, BEND6, TMEM41B, DHDDS, OBSL1, RRP12, PAPSS2, ALDH16A1, VPS52, RAB12, SNRPA, NAA25, NUP160, EIF3H, KYNU, RPN2, WHRN, PTPN4, MRTFA, SMYD3, PBRM1, TAF8, LPCAT1, AATF, RASSF5, SERTAD1, POLR2J3, FOXP1, ARL15, SMURF1, H2BC12, TRAPPC9, CDH1, RASA1, CCNL1, PPM1H, SFSWAP, CHD6, FBP1, SLC12A8, DHX32, PPM1B, PTPRA, HSD17B8, DRAM1, OSTM1, ILK, ANKRD52, NPM1, TAF5, PLBD2, SNX1, NBEA, PSMB5, CUX1, NMNAT1, ACYP2, HSP90AA1, ARNT, MET, ITFG2, R3HDM1, KLHL28, NASP, COPS5, TASOR2, KDM1A, ZNF500, TTC39C, PRKCI, LRRC1, SULF2, PITHD1, PDCL3, MAP3K9, BCAS1, EIF2B3, CAPN8, AASDH, UQCC1, CEP43, CUL1, NEK4, USP6NL, RFX3, RPUSD2, MTMR10, HACD3, TMEM91, SRGAP1, NHSL3, NETO2, SETD1B, PHGDH, SERPINB6, ACSS3, PPFIBP1, OSBPL8, SLC18B1, PAFAH1B2, MLX, ZNF443, QSER1, DNAJC15, CEPT1, CDS2, EPB41L4A, DNAJC1, HACD1, WDR3, LENG1, NKD2, HIP1, GPBP1, SYF2, DYRK2, TMEM245, GARRE1, EDEM1, MACROD2, CFDP1, ARAP1, CDK11B, ICE2, ARFGEF3, VPS11, SPATA13, ZBTB21, PDXDC1, RAP1GDS1, TRIQK, POMT1, PIK3R3, CCDC183, SRRD, DENND2D, YTHDF1, TANGO6, ZC3H7A, RASA2, COA4, NCOA7, CTNNB1, HERC2, TTC27, KIF23, MED13L, CNPY2, SHCBP1, SLC9A5, TMEM178B, DAZAP1, RBBP6, METTL21A, ERMP1, CD164, GNL2, TTC7A, MATR3, FAM171B, ADSS2, ROCK1, HECTD4, NOS1AP, APBB2, RNF13, SMYD4, TSEN2, CDK13, REV3L, TECPR2, ZDHHC5, FBXW8, SNX27, DYNC1I2, MSL3, ATM, PIGZ, ADK, POLG2, DIP2B, KRABD5, NCOR2, U2SURP, SIK3, TBC1D16, VTI1B, NELFCD, ALDH7A1, SPPL2A, SMARCC2, WDR47, RNF2, EDA, HSD17B4, PFN2, GLCCI1, NARS2, SMARCC1, NDUFAF6, GSTO2, WASHC4, BTD, SMC5, PCNX2, GEMIN5, EXT1, NCK2, LARP4B, FLOT1, ZNF433, STARD13, IFITM10, DMWD, INIP, STARD7, NCKAP5L, DMPK, MCM7, SHTN1, CRY2, ROR2, ZFYVE27, PDSS2, PPP3CA, BTAF1, MICALL2, UBE3C, ANKMY2, CDC27, ATP2C1, ORC3, FDFT1, HDAC11, CSDE1, CPNE4, PBX1, XPO6, BTN2A1, HARS1, MRPL3, AP4B1, TJP1, SLC7A6, HIBCH, MAK16, PEMT, MBTPS1, ACER3, AP3M2, CISD1, CLMN, ZNF709, STX5, CEP192, MTHFD1L, PPIP5K2, ABL1, QRSL1, ZNG1F, STRADA, SNX29, TAF15, MACF1, HLTF, ILKAP, ZNF776, AKAP11, CA12, COMMD10, ZNF143, CIAO2A, MMUT, HERC6, ZNF25, BLTP2, MGAT1, TMEM45B, POMP, SMG1, SINHCAF, PCNT, BROX, ERI3, HYCC2, CCDC149, RBSN, PI4KA, NFIB, CEP152, TBL1X, DPY19L1, IMMP2L, RIC8B, TUBE1, IGSF3, TRIM28, SUGP1, KDM3B, ARHGAP32, SRRM2, SRP54, GRAMD2B, NEMP1, ZFX, KPNA3, DTWD2, YBX3, PATJ, LRP11, COQ2, TUBB6, PACSIN2, ACBD5, CCDC170, SH3BGRL, EIF4A2, RTKN2, ABTB3, TRAK1, DEXI, CDK19, EMB, TBC1D10B, ZC2HC1A, SH2D3A, RAD50, ZNF704, TBC1D23, CCDC142, CHD1, PTPN1, EFEMP1, CAPN9, LRRC8D, SMC4, PDE4D, GNPTAB, HSPH1, ADIPOR1, SRR, CNOT7, ZNF398, TRPC1, DIPK2A, KYAT3, BIRC6, SYNJ1, NPRL3, KATNBL1, LARGE1, RPS3, TUSC3, ARHGEF2, GOLGA5, RBM10, TMEM184C, CPQ, NBPF15, VTI1A, DGKH, MED15, DCTN6, DLAT, TBC1D5, SRFBP1, IKBIP, STRN4, FOCAD, AMOT, ZHX2, ASXL2, KLHL25, PPP1CB, AKNA, TMEM67, NUDCD1, UCK2, ARHGAP5, SPINT1, CDR2, CCNC, CHORDC1, CERT1, HIF1A, ACTR1A, ZNF808, VPS33B, ARHGEF10L, TP53, ADCY5, AGAP1, RUNX1T1, CHSY1, UBE3A, CTDSPL2, FANCI, COPA, MTCL1, LAMP2, MITF, SMC3, SVIP, OSBPL1A, ZNF277, SYNE2, ZNF875, MYL12B, AGK, MYO10, CCNK, CLASP2, GLB1L2, TMEM106B, PDE8A, CDKAL1, DDX42, ASXL1, CENPF, BTBD9, ADSL, MINDY3, APPBP2, LSM6, DNAJC21, MAP4K5, PIGB, ZNF587, ARID4B, BLVRB, EPHB4, IRS2, MBNL2, STX1A, EPHA4, PANK3, SGMS1, LONRF2, ABTB2, LARS2, EPG5, BMPR1B, MBTPS2, ASAH1, C6orf62, JMJD1C, TBC1D9, DLG1, UBXN4, SETD3, FGD4, HBP1, MSRB3, SIRT5, BCAR3, ELMO2, TPCN1, CBX5, METTL2B, IFT56, CEP70, AMBRA1, ALG9, MPI, ERGIC3, GEMIN7, PAK1, ZNF160, STK39, ZNF7, UBXN7, CEP68, COL18A1, EYA2, SMG9, SCD, HERC3, SENP7, ACACA, HERC4, PABPC1L, RPRD1B, CHCHD6, NSUN3, PC, MYH10, IFIH1, ATF7IP, OXCT1, LRIF1, PIK3R1, HIRIP3, PMM2, TAF1B, PPP1R13B, ULK2, TSPAN15, JADE3, DTNB, PRR15, EHMT1, DPYSL2, JAK2, ZNF451, TAF2, BRINP2, SMAD2, DNAJB6, MIMS1, GALK2, RRP1B, HK1, SWAP70, ZNF652, ZCCHC8, SEMA6B, ZNF592, MAST2, IFT57, TTC3, LMO7, RESF1, KIF2C, GFRA1, ARPC1A, DBT, L1CAM, AGPAT3, NELFA, PHF20L1, EPRS1, SKAP2, FBXW4, PARD6B, ESPL1, FLOT2, SUCO, AP3M1, CDH24, RIOK1, KCTD1, PITPNB, BRD7, RIN3, RLIG1, CLCN5, RANBP10, CAMLG, GOLGB1, PAXIP1, DEAF1, SENP5, GPATCH1, NCKIPSD, UBE2G2, NIPAL2, PRMT2, ARHGAP44, CPSF1, RARS1, PTPDC1, ADAR, MRPS9, UNC13B, CLSTN2, DEPTOR, UCHL5, FUBP3, SC5D, LATS2, SFXN5, USP12, ZNF385A, WBP11, RPP30, KIZ, SEC31B, SLC7A2, KIF21A, GPR137B, MSI2, LSM14A, WWC2, PCGF5, FAH, SMIM7, LARP1B, ARHGAP11B, ATP2C2, ZNF346, MAP7D1, THSD4, UTP4, TESK2, PHF20, NIPBL, C2CD2, SHQ1, KIAA0040, INPP1, SLC7A11, PRKD2, ENO1, GOLT1A, TNS3, MTSS1, SLC25A51, ERGIC1, NSD3, PDS5B, FIGN, FAM162A, WDR7, PLOD2, PEX14, CHD2, FHIP1B, YWHAZ, GPR107, SLMAP, MIB1, ARID2, PCNX1, SAMM50, MAP2K4, PALS1, ZNF33B, MBD4, CXorf38, RAI1, AFAP1, HSCB, MAP3K3, PARPBP, CC2D1B, NAB1, PCF11, ZNF780B, RCAN1, RPL7A, SEC24B, LARP4, OAS3, ITPR3, RNPEP, GCH1, PKIG, ZNF34, SPDL1, RAB40B, TUT7, HEXA, RASEF, TARS3, RAB22A, DDX1, ZNRF2, ZNG1E, MICU2, USP15, APIP, EXOC4, BDKRB2, C1orf159, PHF10, MAST4, DPY19L3, RABL3, NF1, SKIC8, ZC3H6, FRMD6, USF3, ZNF638, ZBTB45, FUT9, MOK, PARP1, PRMT7, ARL5A, PARN, ITGAV, GALNT12, HIVEP2, ANKRD42, ASAP1, EIF2AK2, TENM4, RAD23B, RELT, VPS13D, CCDC14, BMERB1, CLASP1, CNST, TENM3, DELE1, SESTD1, ITCH, SMPDL3B, GMEB1, EPC2, CUEDC2, PSD3, UCHL3, NFIA, TFEB, UPF2, NDUFS4, ANKIB1, SSX2IP, NAA60, BRWD1, UBR4, PPIH, RFX7, PLPBP, ZC3H8, CPSF6, CCDC57, NUP188, TOP1, RBM19, SPTBN1, ZCCHC2, GMEB2, UTP15, SIDT1, ANKRD28, XPOT, TRAPPC12, LUC7L3, RBBP5, CNOT6, PSMB1, MCC, FNBP4, ECHDC1, SARNP, SLC5A6, COPG1, TMLHE, SCAF4, ZCRB1, SELENOO, IFT81, DNAAF2, PEX13, BUB1, ZMYND11, SYNJ2, SCYL1, PRKCA, TMEM164, ANGEL1, TGFA, NPR2, CIP2A, RPS6KA3, WDR31, FKRP, ACTN1, KNSTRN, KLF3, BLZF1, SLC24A3, CSTF3, DOP1A, MATN2, KNTC1, RRM2B, NPNT, RABEP2, CAMSAP2, ABCC3, SYT1, COPE, PGCKA1, ARHGAP10, BCL2A1, MTARC2, ACOT9, FOXN2, MRPS11, TPP1, ZMIZ1, TASP1, RPL4, CTBS, GORASP2, ZNHIT1, ARHGAP11A, RPL11, DOCK10, WDR26, USP32, RPS18, B4GALT2, POLA1, TM9SF2, BRAP, RRAGC, AMOTL1, DCAF5, CABYR, IL10RB, DMAP1, ECE1, ATRX, CD2AP, SNTB2, LANCL1, ICA1, NOMO2, ENTPD4, PEAK1, MLLT3, UBA2, ABAT, GINS4, RSRC1, MBLAC2, SAMD11, PRMT3, LPP, ARID4A, TRIO, YLPM1, CDK18, CSRP2, BMAL2, GTF3C2, RB1CC1, EFNA4, SHROOM2, KCTD3, IRF6, GPD2, SDHA, NT5DC1, SKI, CCNB1IP1, SIPA1L3, UBR5, USP37, KIF2A, BLM, HIPK3, MYBL1, FLAD1, NCAPD3, KIF15, BAZ2B, FANCC, DGCR6, SLBP, RNF220, ANKRD16, RARS2, ATXN10, DIP2A, PYGL, IFT122, DNAJC5, DCAF6, ELAPOR1, CRIM1, PFKM, TVP23B, PRPSAP2, EFNA5, AOX1, HERPUD1, ATXN7, ZMYM2, TBCD, PHKB, CMYA5, BPTF, DYRK1A, TADA2B, KRT7, FAN1, RPL6, XBP1, STAT1, RTCA, FRYL, VPS35L, ATP6V0A2, FSD1L, CACNA1H, KIF11, TMTC2, PACS1, RPSA2, RBFOX2, PRRC2A, ZNF69, CETN2, PABPC1, TNFRSF1A, NUP107, GTSE1, SH3RF1, PSMD5, ABRAXAS2, ADAMTS19, EXOG, TNKS2, KCNJ3, GOLGA4, SEMA4A, DOCK7, APOOL, TBCA, PARP2, GLRX3, IQCE, LRIG1, TCF7L2, SUMF2, KIN, ZNF732, GABPB1, PHF14, ANTXR1, MFN1, GSPT1, CIT, MDN1, OGDH, KLF12, TEAD1, ARHGEF26, FGGY, PMPCA, RFC1, ARIH2, EMCN, AHCTF1, PKD2, CLEC16A, NCEH1, GAS2L3, RNF125, LRP8, ARMH3, UBLCP1, TMEM68, GDAP2, NSRP1, NCAM2, PKN2, ANK3, UBE3D, CKAP5, ZFYVE28, FBXO11, RAB27B, MBOAT2, MBOAT7, MAN2B1, TGFB1, SH3KBP1, MRPL48, OXR1, SLC25A15, COG7, BCAS4, UBA6, AOPEP, POLR1A, ECI1, YEATS2, PGAP1, UBE4A, SMAGP, HIVEP3, RSU1, NAAA, TP53BP2, MCM3, RAB14, SRGAP2, ARHGEF11, IFT88, ERCC6, TGFBR2, CELSR1, MARCHF6, ZBTB2, RANGAP1, PSKH1, POLK, LYPLAL1, NMD3, TP53BP1, WDR33, AMER1, LAPTM4B, PRKCH, PHTF1, EPB41, HLCS, FNBP1, IPO5, PLEKHA7, PHF6, GFM1, POMGNT1, ATP8B2, MDM4, BTBD1, RO60, ZNF793, C10orf143, ST7, NDUFAF2, EFR3A, ERH, GART, ZNF726, ARFIP1, FRMD8, RSBN1L, PCGF2, ADARB1, UBE4B, SGF29, PARD6G, FGD6, PAPSS1, CDC42BPB, PLEKHA5, STXBP3, ANKS6, TMEM87A, GABPA, MYO5C, FOXN3, DENND11, SFXN1, FAM174B, ELMOD2, ZNF749, RPAP3, NCOA3, PHF21A, PREX1, TCF3, KPNB1, LCMT1, H2AZ2, EFCAB11, SLC39A8, ZNF462, ELP6, ZBTB37, TERF2, TAPBPL, SNX13, ELF2, NAPG, GPC6, FXR1, MTRES1, CASP8AP2, TMEM87B, ZC3H3, CREBRF, SCYL3, SLIT2, STK3, RBBP8, SLX4IP, HERC1, CPSF4, RBPMS, TCEA3, PHF3, SNRPB, TTC28, TOM1L1, IFT54, YTHDC2, RABGAP1, RPSA, BRAF, NDUFV2, PCCA, CREBBP, TTLL5, ACOX3, ERI1, SKIC3, CTNNBL1, CMSS1, AP2B1, ALG10B, EIF3K, SRSF4, WDR36, TTC17, TRAPPC6B, IQGAP1, MIER2, PTGR2, NOP2, BEND3, GNPAT, RILPL1, PIP4K2A, AP4E1, RAPGEF1, ZC3H4, MAP3K7, PPP1R9A, ACADM, NCAPH, COPG2, ASNS, DENND1A, UTRN, ARAP2, HNRNPA2B1, ETV5, INTS11, ZDBF2, ATP9B, DPP3, KPNA6, NDEL1, CREB3L1, FYCO1, METTL22, WDFY3, STS, RABL6, GALNT11, KAT7, ERLIN2, PALLD, DAPK2, PPP2R5C, FANCM, CLN6, PPM1G, UBE2E3, PXK, GUCY1A2, PBX2, RAB30, UBE2QL1, MYO5A, MACROD1, ATR, USP11, SAFB2, CEP72, VWA8, TCAF1, IDE, FBXO33, ADGRA3, SEMA3A, MTM1, PYGO2, MED27, CRNKL1, CHEK1, RAB3GAP1, EIF4G1, NDUFAF4, SUGT1, CENPP, GPHN, BCLAF1, RTN4RL1, NTN4, TP53I3, FAF2, MRPL43, NARF, ITPR2, BCAM, MECOM, EXOC3, YWHAQ, ZNF516, ZNF124, DONSON, DPP8, CENPE, TBC1D30, DCAF7, SEMA3E, PCYT1A, TP53RK, IFT22, SRP9, ZNF83, CBFA2T3, FBRSL1, WWOX, SP140L, NDC80, PIGF, NCOR1, PARVA, CHLSN, KIF14, GTPBP4, IQSEC2, AURKB, NAGLU, STXBP1, CTPS2, VPS50, VPS39, MED13, PKM, ROBO1, SESN1, CRACDL, PRPF18, CDC5L, ALPK1, GFPT2, RREB1, CHD9, SERINC3, NDFIP1, TNKS, CD47, ZNHIT6, ENOSF1, FBXL18, ZNF595, REPS1, USP53, NPIPB5, C5orf63, ZNF441, RCN1, TAF3, PUM2, MRPS26, BMP7, PAK2, LZIC, RFC3, TRIM16, SNX19, GALNT10, SLC15A2, SRD5A1, THRB, KHK, NEBL, LAMC2, CHCHD3, PRTFDC1, PIM2, SRP19, SPIRE2, HIVEP1, FMNL2, TTC7B, CAMKMT, DHX16, VPS13A, SNX24, ST3GAL4, TSLIG3B, GPBP1L1, MAP2K1, SET, INPP4A, CNPY3, HNRNPU, DDHD1, INTS3, ZNF610, EEF1D, DYM, PYROXD2, ELF1, ZNF675, CNTNAP2, DNAJC13, HPN, METTL2A, TIAM1, EMSY, TMEM40, KIF3B, RTF2, STAU2, UBN2, SDE2, NBN, DOCK1, C5orf34, MAML3, CCT8, HOMER2, ZRSR2, DHRS3, CDCA4, PIGN, POLH, ANKRD13C, PPIA, PLEKHA6, XRN1, PLAGL2, EMC2, TCF12, MYOF, STK38L, UGDH, CHST8, GTF3C3, VAMP3, LRRFIP1, ESD, NDFIP2, MRTFB, ATXN7L1, USP34, IFNAR2, ZNF257, APOLD1, CDH3, ARHGAP17, EIF2AK4, GRK3, SLF2, CAMK2G, RAB10, LRBA, CD46, TLK2, PRSS22, VCP, STARD10, SLC39A6, EXOSC8, ZCCHC17, TOM1L2, TRIM37, LRRFIP2, CACUL1, ARHGEF9, TPM4, SYTL5, AIG1, VPS26C, GATAD2B, WNK1, ZRANB3, PML, UBE2E1, COA5, PLCG1, PAFAH1B1, RGS17, CFAP44, EXT2, IQGAP3, PTGFRN, LTO1, GSTCD, ANAPC5, FANCL, KIF1B, ARSJ, FANK1, DCAF4, OPA1, HEBP1, MTMR14, CGNL1, PCMTD1, NBDY, SRPK2, BRIP1, SNAPC3, BPNT2, HEATR5A, USP20, HELZ, FBXO25, EDC3, TRPS1, ALDH3B1, HEATR6, WDR37, KICS2, CROT, SPECC1, TCTN1, BICD1, POLR3C, NIPSNAP1, ACVR1B, ZNRF1, SFXN3, GLMN, RAB7A, NUDCD3, KLC1, BLOC1S6, RIMKLA, FIRRM, SLC25A24, GAREM1, RUNX1, CDC123, ZSWIM6, FDPS, C1GALT1, POLE2, LEMD3, CENPN, FAM168A, VPS13C, UAP1, ABCE1, BAZ1A, TMEM144, DGUOK, TRIP13, PDE4DIP, MEGF9, SHOC2, SLC10A7, CAP2, MICAL3, MTMR3, LRPPRC, NUFIP2, ESR1, RALGPS1, ZNF311, SCP2, TMEM18, SULF1, ARL6IP1, ARMC9, DNAJB9, CNNM2, RBMX, BCR, ACER2, ADAM10, HELLS, SLC38A10, ZC3HAV1L, RNFT2, PPP2CA, AGTPBP1, COQ8B, PLS1, SEPTIN11, RALGPS2, GEMIN8, BAIAP2L1, WIPI1, RFX2, LIN52, ABCA3, SSR3, IMPA1, ZNF354A, SUFU, CREB1, GUCY1A1, ARMC8, TMEM192, ZNF12, ERBB4, AHI1, VEGFA, XPR1, RAVER2, DOCK4, SLC31A1, OXNAD1, FARS2, INTS10, FER, STIM2, TRIT1, TTC13, DPM1, NDUFB4, GSKIP, NPIPB9, TMEM109, ARSD, SCNN1A, LANCL2, MZT1, TOP2B, EIF3B, PRDX6, MOB2, ABHD12, AFG2A, MTG1, PRKCZ, MIA3, ZDHHC21, STAU1, LMNB1, SRBD1, RNMT, MAGI3, MAP3K20, PAPOLA, BICDL1, PANK1, NSD1, MXD1, XRCC1, RAP1GAP, GNB1, FTO, HMBS, NRCAM, GALNT3, RPS19, BMS1, SOS2, ABCF2, ANLN, DAAM1, TRMT11, CLCN3, FAABTP, CDK7, XRCC2, CEP135, RDH10, PGM2L1, RPRD1A, CRADD, VPS35, B4GALT4, TDP1, METAP1, ZNF678, UFL1, KCNK15, SMARCA2, TLK1, PFKP, LURAP1L, FUBP1, PPP4R2, MYEF2, DNAJC2, DBF4, ZNF611, PNKD, ZMYM4, DHX37, ZFYVE16, ZNF148, PARD3B, MREG, PPP1R7, ELL2, CEP55, KIAA1549, ARFGEF1, TRMT10A, ZNF618, GREB1, PPA2, ATF6, PLCB4, TPRKB, GTF2H2, DNAJC11, NBEAL1, IL1R1, PLCB1, C2CD3, TRMT1, KMT2A, STAMBP, HIRA, TOP6BL, DENND5A, MCMBP, MRPS28, SEMA4C, PPP2R3A, SORT1, MAD1L1, HSPA9, LRP6, ZNF318, WDHD1, SPTSSB, RBL1, TNIP2, CWC27, RPS6KB1, MAGI1, FBXO21, WDR4, AGGF1, TMEM260, TRPC4AP, MRRF, CYTH1, MLLT11, FLCN, POLQ, MCL1, NEMF, RBM45, GPATCH2, SYTL4, GNAI3, METTL15, POLB, RANBP17, CHAF1B, MOB1B, SLC35D4, METTL16, SCRIB, ASL, NKAP, CDV3, SLC25A43, OXSR1, DEPDC1B, ASMTL, NIN, NR6A1, NUBP1, DDX31, MIGA2, PINX1, SCMH1, MIER3, EML4, MORC4, TMX3, VIRMA, MAP6D1, TSC1, NDUFAF7, PNPT1, RFX1, GNPTG, PPA1, ANKS1A, IPO9, MTFR1, MAML1, NT5C2, GUF1, VAT1L, AVEN, AREG, XRRA1, FANCB, MED9, PIGO, MTIF2, NSUN6, HPS5, SLC13A3, PDE7A, PSMB7, C2CD5, DLG3, NDUFV3, DIDO1, WEE1, TOR1AIP1, EPN2, FRA10AC1, CLIP1, TXN, PPIG, LHFPL2, CHAMP1, VPS33A, EIF3D, RBM33, SP110, CD101, PRPF39, SYMPK, YWHAG, XRCC5, ITSN2, SIPA1L2, PELP1, TMEM131, IFI27L1, RNF40, LRP1B, ARHGAP12, NPIPB3, MED31, MBD2, ST7L, ZNF274, SAR1B, CD44, CSPP1, CENPQ, FHL2, IRF9, NUP42, SLC25A23, USP36, RFTN1, DOCK5, BRD10, PIGL, DEPDC1, NCOA2, SHB, AQR, RNF145, SCAI, ZNF407, HNRNPD, HEXD, RPAP1, DCAKD, NECAB3, BLTP1, RABGAP1L, RBM17, RABL2A, RIF1, SH3BP2, POC1A, SELENOS, KIF13A, CLSTN1, STK32C, MTR, SCAF8, MAPK8IP3, NUF2, FLNB, FOXK2, SFMBT1, IAH1, DISP1, CEP89, TCERG1, CHM, NRIP1, TCTN2, USP4, PRPF3, NUDT12, TRIM24, CDR2L, CTNNA1, DARS2, ZDHHC17, AIMP2, MLH3, GSK3B, EEFSEC, PITRM1, CCDC92, ZBTB5, MED12L, BCAS3, CCDC91, CSNK1G1, USP24, CEP97, GLS, NCKAP1, DCTD, FOXJ3, KDM4C, USP16, MSL1, TMEM263, SLC39A1, ALMS1, LMNB2, ABI1, CEP44, HYOU1, FERRY3, UQCC2, ZNF718, GOSR2, ASCC3, HM13, HADH, WASL, EEF2K, AMOTL2, NUP153, TRAPPC10, ZER1, CYB5D2, MYO1D, RAB33B, RGS16, SNAP23, NAA40, SUMF1, MIPEP, ARID5B, SLK, PRIM2, DCDC2, TMCO4, ACIN1, C19orf25, ARPC5, TMTC4, DNM1L, RSF1, TSC22D3, HDHD2, TXNRD2, BRD4, CLPB, DIAPH3, HAPSTR1, ANKRD11, TBC1D1, PPP5C, AK7, PITPNC1, SMIM11, VPS8, WDR41, YARS1, SEMA3C, HSPG2, SLC25A33, TMEM237, MAP3K5, MPHOSPH8, NEK7, NMRAL1, NT5C3A, PLEKHM2, MAPK9

Column: supp_gr.276192.121_Supplemental_Table_S14.xlsx.xlsx-Feuil1-Unnamed_2
Caption: Supplemental Material
Genes (262): ASXL2, PTPRU, FOXA1, FSAF1, TRNT1, KMT5B, USP53, LRRFIP2, ANO9, ALMS1, PPP2R5A, PCF11, MINDY1, CTR9, ARHGEF7, ANKRD40, RPAP3, MOSMO, PARD3, ZNF18, STAG1, ARMC9, CIRSR, ZFYVE26, NHSL3, HS2ST1, SH2D4A, PUS7, PCSK6, CENPP, APC, BRINP3, ZNF644, INCENP, PXYLP1, HAPSTR1, MCC, GAREM1, ZNF517, CLPX, DEF8, PYM1, TTBK2, ASCC3, ZNF486, ATXN7, ANKRD11, FBXO11, CASK, RBM27, LRRC27, ZNF350, HYCC2, PARD3B, TET1, OXR1, PHF20L1, ZNF33B, CFAP206, SLC4A8, ZNF93, ATRX, POLR3C, MFAP1, ARHGAP12, ZNF813, ZNF92, CLIP1, RSF1, KCTD18, LRP6, ZNF43, SLU7, TDP2, ZNRF3, FCHO2, TGFBR2, SBNO1, RSRC1, RNF220, ZNF875, NUP42, SNAPC5, ZNF431, TBK1, DYNC2LI1, TASOR, MSH3, ZNF81, DMRTA1, SYDE2, ZNF680, GRIP1, CFLAR, PTPN13, ARHGAP10, PCBD2, BAIAP2L1, UBAP2, BMPR1B, PRKX, PRTG, CHAMP1, KANK2, ZNF12, PLS1, MECOM, BANP, FOXK2, WDR70, FUT9, FAM241A, C2CD2, TIMM8A, SIN3A, ZNF490, VWA8, CIP2A, LRIG2, NIN, MYB, SMYD4, NEDD4L, MORC3, WDR62, CSPP1, ERCC6L2, POC5, AGGF1, PCNX2, ZNF451, GRAMD1A, PARD6G, ASPH, ZRANB3, ZC3H8, RNF214, MAGI3, CSTF3, TSKU, RBM25, PHIP, MAP3K13, ADGRL2, RBM4, RASA2, PKN2, XRCC3, TLK1, SENP2, PDE4DIP, SCRN3, PDS5B, C1orf56, CCNL2, YY1AP1, SCAPER, ZNF263, ZNF714, PRKACB, TBC1D31, KICS2, ZNF429, CCSER2, SMC2, POLE2, KMT2E, ZNF100, SLC4A7, THOC2, TMPO, MED4, NDC80, DGKH, LEMD3, CEP89, PDE4D, SDCCAG8, RC3H2, PCYT1A, PATZ1, LDLRAD4, CBR3, BAZ2B, OPHN1, PDHX, NF1, TINCR, ZNF254, SLF2, NR2C2, DENND1A, THEM4, ERBIN, ANKRD17, SETD7, SERINC3, PPARG, RAI1, ZNF704, PLEKHA5, RAB11FIP3, CENPK, ZNF138, BRWD1, SOS1, RCOR1, MAK16, ZNF519, KLC1, NT5M, GSAP, FNBP4, ARHGAP5, SETDB1, ARID4B, SDE2, RTF1, LIN52, GOLIM4, GTF2H2, ANKRD42, TRPM7, MTRF1, PLPP5, CAMTA1, CENPF, MON2, SMAD2, CCDC61, SCAI, TADA2B, RPS6KA2, SAV1, KIAA0586, BTAF1, MIER2, ZNF83, ZNF354A, CTNNAL1, ETS2, THUMPD3, SAFB2, KIAA0513, BIRC6, RASSF5, ZNF257, FBXO34, TCAIM, ZNF732, GABBR1, CRBN, ZNF527, MRTFB, GOLGA4, ZNF726, PTPN9, HIVEP1, MAN1A2, RASA1, SMC1A, NSD1

Column: supp_gr.276192.121_Supplemental_Table_S10.xlsx.xlsx-Feuil1-Unnamed_2
Caption: Supplemental Material
Genes (164): PANK1, KMT5B, MIER2, ZNF726, SMYD4, SIN3B, AKIRIN2, NOTCH3, UTRN, ZNF138, FCHO2, PCYT1A, PARD3, LRRC1, MORC2, EPS8L1, CCNL2, SYT12, NBPF15, ESR1, ARID5B, EIF3E, CSTF3, ATXN7L1, RBFOX2, SLC4A7, EXOSC4, ATXN7, RAI1, GLI3, BAZ2B, JDP2, POLR1D, SASS6, SBNO1, BAIAP2L1, BANP, SLC25A33, MECOM, ZNF280D, TADA2B, PXYLP1, LRP5, CENPP, GTF2H2, ANKRD40, TAF1, RNF220, CLEC16A, BOD1L1, LRP6, NDC80, NHSL3, INPP5A, TLE1, UBXN7, TINCR, MAST4, KCTD21, FNBP4, YY1AP1, TMPO, MOSMO, RTF1, RCOR1, METTL3, ANKLE2, LDLRAD4, SETD1B, AGAP3, ZNRF3, TSKU, HIVEP1, SEMA4C, RHOU, JAK2, MRTFB, DIDO1, AOPEP, USP12, LRIG2, RIMOC1, ZRANB3, NEDD4L, POM121C, ASXL1, TROAP, NBPF1, SCRN3, COG3, DTNA, NSD1, ATRX, FBXO34, SH3BP4, EHMT1, SPATS2L, RAB11FIP3, RASSF5, BDKRB2, ARMCX3, PHLPP2, TNFRSF1A, MORC3, CAMK1D, APBB2, MSL1, ANKRD11, TANC1, DEF8, ZNF263, BAZ1B, BTAF1, SMC2, RPUSD2, HAPSTR1, POLE2, FAM168A, WDR62, PCF11, PPP2R5C, TLK1, ZNF250, RBM27, TOX4, DGKH, PAWR, NRF1, CRTC3, KCNK15, CBX2, ATP6V0A2, NGDN, EXOSC3, CHAMP1, TRAPPC10, FOXA1, NDST2, DOCK1, GNPTAB, PYM1, ETS2, CHD2, ARFGEF2, FADD, KCTD2, TSPAN14, SMAD2, HOMEZ, BMPR1B, GOLGA4, SETDB1, FOXK2, CALCOCO2, FBXL20, ACBD6, MACF1, TERF2, ASAP1, PUS1, MNT, TYW1B, DMWD, ZNF217
